Paper: PMC5282675
Source: Rummagene, which extracts columns of genes from supplementary tables. Genes are given as human symbols even where the study used another organism, and not in the table's order.

Column: CMJ-130-179.nxml--Gene_symbol
Caption: Altered genes induced by SXSM treatmentGeneACAA2ACO2ACSF2ACSS1ACTN2ADKADPRHL1AGTAHNAKAKR1B10ALDH1A1ALDH4A1ANXA2APOA1APOA4ATP5BATP5HAZGP1BASP1BCKDKBDH1CALD1CATCLYBLCOX4I1CPCRYABCTNNB1CTSDDBTDDX17DDX39BdecorinDLATECHDC3ENO1ENOSF1EZRFGAFGBFGGFLNAFLNBFTH1FUBP1GSTP1HNRNPA1HNRNPMHSPA2HSPB1HSPD1IDH2KRT19KRT8LCP1LDB3LMNALOC100339009LOC100343793LOC100344952LOC100345698LOC100346411LOC100349084LOC100349190LOC100352842LOC100353846LOC100354435LOC100357329LOC100357801LOC100357978LOC100358789LUMMYBPC3MYH6MYH7MYL2MYL3MYOZ2NCAM1NDUFA12NDUFA13NDUFA2NDUFA7NDUFA8NDUFA9NDUFB6NDUFS1NDUFS3NDUFS4NDUFS5NDUFV2NEXNOGNOXCT1P4HBPDHBPDHXPDLIM5PLIN2POSTNPRDX3PRDX6RCN3SERPINA3SERPINF2SF3B2SNCGSOD2STMN1SUCLA2SUCLG1SUCLG2TAGLNTGM2THBS1TNNC1TPI1TRAP1TTNWARSLog P value 115:114−5.299−9.196−3.019−6.738−6.730−1.493−2.558−1.569−15.654−1.375−2.658−3.895−3.142−3.097−6.978−2.757−1.578−2.508−3.666−1.410−2.253−3.998−5.039−3.217−1.641−1.682−1.878−2.764−2.422−3.010−2.291−1.475−2.354−3.624−1.965−3.234−1.398−2.380−4.441−3.570−5.325−7.676−1.833−1.597−1.584−1.542−1.307−2.309−2.180−2.987−9.784−4.168−2.884−5.187−4.075−4.023−8.826−1.358−4.662−2.575−1.696−16.000−2.159−3.434−2.069−1.891−1.450−1.471
Genes (93): ACE, ADAD1, ADH1A, ALDH1L2, ALKAL1, ARHGAP11A, ARHGEF38, ASRGL1, ATP2A1, B3GALNT1, BPIFA3, BRINP3, CCL24, CCNE1, CER1, CGA, CHRNA2, CITED1, CLCA1, CLEC1A, CNPY1, CREM, CTNNA2, CTSF, CYP19A1, DST, DTL, ELOVL2, EPHA8, ERP27, EYS, FKBP1B, GCH1, GEM, GNGT1, GPR155, GPRC5D, GRIA2, GRIA3, HDX, HECTD2, HIF3A, HTR2B, HTR3B, HUNK, IL12B, ITGAX, ITGBL1, KRT75, LBP, LECT2, LRRD1, LRRN1, MBIP, MMP1, MOB3B, MYH1, NIM1K, NOS3, NR4A3, NRG1, NUF2, ODF4, OTC, PLEKHG6, PPIC, PPP3R2, PRKCZ, PRLR, RAG2, RIC8B, SH3GL2, SLC13A5, SLC26A4, SLC34A2, SLC7A8, SPATS1, SSTR2, TGFA, TIMP4, TMEFF2, TMEM176B, TMEM81, TMPRSS12, TNFSF8, TPK1, TREML1, TYMS, UGGT2, UPK1B, VASH1, VIPR1, WIPI1

Column: CMJ-130-179.nxml--Unnamed_2
Genes (106): ACAA2, ACO2, ACSF2, ACSS1, ACTN2, ADK, ADPRHL1, AGT, AHNAK, AKR1B10, ALDH1A1, ALDH4A1, ANXA2, APOA1, APOA4, ATP5F1B, ATP5PD, AZGP1, BASP1, BCKDK, BDH1, CALD1, CAT, CLYBL, COX4I1, CP, CRYAB, CTNNB1, CTSD, DBT, DCN, DDX17, DDX39B, DLAT, ECHDC3, ENO1, ENOSF1, EZR, FGA, FGB, FGG, FLNA, FLNB, FTH1, FUBP1, GSTP1, HNRNPA1, HNRNPM, HSPA2, HSPB1, HSPD1, IDH2, KRT19, KRT8, LCP1, LDB3, LMNA, LUM, MYBPC3, MYH6, MYH7, MYL2, MYL3, MYOZ2, NCAM1, NDUFA12, NDUFA13, NDUFA2, NDUFA7, NDUFA8, NDUFA9, NDUFB6, NDUFS1, NDUFS3, NDUFS4, NDUFS5, NDUFV2, NEXN, OGN, OXCT1, P4HB, PDHB, PDHX, PDLIM5, PLIN2, POSTN, PRDX3, PRDX6, RCN3, SERPINA3, SERPINF2, SF3B2, SNCG, SOD2, STMN1, SUCLA2, SUCLG1, SUCLG2, TAGLN, TGM2, THBS1, TNNC1, TPI1, TRAP1, TTN, WARS1
